Gene lists read by software from the paper's tables and supplementary files (Rummagene). Names were converted to human gene symbols, whatever the organism studied; row order is not kept.

Genes (504): ABCA3 ABCA4 ABCA6 ABCB1 ABCC6 ABCC8 ACAN ACAP3 ADAMTS17 ADAMTSL4 ADCY10 ADCY7 ADH1B AHNAK2 AHSG AIRE AKT2 ALDH16A1 ALDOB ALG8 ALOX15 AMOTL1 ANAPC4 ANGPTL4 ANGPTL7 ANKRD30A ANO1 ANO5 ANO7 ANO9 ANXA11 APBB2 APOB APOE APOH APP ARHGAP11A ARHGAP35 ARHGEF17 ARHGEF40 ARMS2 ASPH ASTL ATG4B ATIC ATM ATP2A3 ATP2B2 ATXN7L1 AXL BAG3 BCO1 BMF BMP3 BORCS6 BPI BPTF BRCA2 BTBD7 BTN2A2 C19orf67 C1QTNF6 C1S C3 CABIN1 CACNA1E CACNA1S CALY CAMKK1 CAPN10 CARMIL2 CASP7 CBFA2T3 CCDC157 CCM2 CD22 CD63 CDH15 CDHR3 CDK12 CDKN1A CDRT15 CERKL CFAP100 CFAP44 CGN CHAT CHEK2 CHMP1A CHRNA5 CLCN1 CLDN8 CLRN1 CMYA5 CNGB1 CNGB3 COBLL1 COL12A1 COL9A3 COLGALT2 COMMD8 COMP COMT CPAMD8 CPB1 CPS1 CPVL CPZ CRAMP1 CRB3 CRTAC1 CTBP2 CTNNA1 CTRC CTSE CUBN CYFIP1 CYP1B1 CYP3A43 CYTL1 DBH DCAF13 DCLRE1A DENND2A DEPTOR DHPS DHX34 DHX37 DNAH1 DNAH2 DNASE1L3 DOC2A DOK2 DPEP1 DSC1 DSC3 DSG2 DST DUOX2 DYNC1LI1 DYSF EDNRA EFCAB12 EHBP1L1 ELN EML4 ENPEP ENPP1 ENPP2 EP300 ERBB2 ERLEC1 ERO1B ETV3L EVI2B EYA4 EYS F10 F11 F5 F7 FAM162B FAM171A2 FAM180A FAM217B FANCE FBLN1 FBXO5 FBXO6 FCGR2A FCGR3A FCHSD1 FGL1 FKBP9 FLG FN1 FNDC7 FOXD4L3 FSHR FUT2 GAS2L2 GCAT GCKR GCOM1 GCSAML GDPD5 GFRA2 GGN GH2 GHDC GIPR GJB2 GJD3 GLT8D2 GNB1L GP1BA GPR135 GPR17 GPR87 GREB1 GRHL2 GSTM1 HABP2 HAS1 HBB HFE HHIPL1 HMCN1 HMGXB4 HNF1A HNF4A HOXB13 HPD HRCT1 HSDL1 IFI30 IFIH1 IL11 IL23R IL6R ING1 INTS10 INTS11 KCNJ11 KCNQ1 KCNT1 KDM3B KDM5B KERA KIF15 KIF4B KLK3 KRT5 LAG3 LCA5L LGR5 LILRB2 LIPA LMOD1 LPA LRBA LRIT2 LRP2 LRP4 LRRC34 LRRC8E LSP1 LSR LTBP4 LTV1 LUM LVRN LZTR1 MAD2L1 MAP2 MAP2K3 MAP3K21 MAP3K9 MAPK6 MAST2 MC1R MCAT MCC MCCC1 MCM8 MDN1 MEGF6 MEPE MFGE8 MLLT6 MMP2 MMS19 MMS22L MOB3C MORF4L1 MST1 MTCL1 MTMR11 MYBPC3 MYH11 MYH14 MYH6 MYH7 MYO15A MYO1H MYOC MYZAP NCEH1 NCF2 NCOA1 NDC80 NDUFS2 NEB NFATC4 NFKBIZ NOB1 NOD2 NPHS1 NR2F6 NRAP NUCB2 NUP88 OBSCN OCA2 OPRD1 OR2B2 OR2T8 P2RY2 PACS2 PAM PASK PATJ PCDHGB3 PDCD11 PDCD6 PDE11A PDE12 PDE3B PDE9A PDXK PGAP1 PHC3 PHLDA3 PIGP PILRA PKHD1 PLA2G4B PLAU PLAUR PLCD1 PLCE1 PLCH2 PLEC PLEKHG5 PLEKHN1 PLEKHS1 PLTP PLXNB2 PML PNKD PNPLA2 PNPLA3 POC5 POLG POU1F1 PPARG PPIP5K2 PRDM10 PRDM16 PRIM1 PRKCSH PRMT2IP PROB1 PROS1 PRPH2 PRSS56 PSEN1 PSMA5 PSMC3IP PSMD2 PTPN22 PTPRB PTPRH R3HDM1 RAB21 RAD1 RASSF6 RBM47 RECQL4 RFX6 RGL3 RGS2 RGS22 RHCG RIPOR3 RMC1 RNF10 RNF43 RP1 RPA1 RPL3L RREB1 RUFY2 S100A7A SAV1 SCN4A SCN5A SCN9A SELP SEMA3F SERPINA1 SERPINA10 SERPINB4 SERPINB7 SH2B3 SH2D2A SHANK2 SHARPIN SHC1 SLC10A2 SLC26A2 SLC26A5 SLC27A3 SLC30A8 SLC35B3 SLC39A8 SLC45A2 SLC46A1 SLC5A9 SLCO2A1 SLFNL1 SMARCC2 SMG6 SMTN SNAP23 SNTA1 SOD1 SOS2 SP100 SPRED2 SQSTM1 SSH2 STAB2 SUCLG2 SVEP1 SWAP70 SYNPO SYT7 TBX2 TBX6 TCF7 TCIRG1 TCN1 TESPA1 TG TGIF1 THBS3 TM6SF2 TMC1 TMC3 TMC5 TMEM119 TMEM171 TMEM175 TMPRSS12 TMPRSS4 TMPRSS6 TMTC4 TNFAIP6 TNFRSF10A TNFRSF13B TNFSF15 TNN TNS1 TOMM40 TP63 TPCN2 TPP1 TRAF3IP2 TRERF1 TRIM37 TSEN15 TSPEAR TSPO TTLL10 TTN TUBA1C TUBA8 TUBB3 TWNK TXNRD3 TYK2 TYR UNC93A VIT VLDLR VPS33B VPS8 VSIG10 VWA3A WDR18 WDR36 WHRN WNT10A WSCD2 XPC ZAP70 ZC3H10 ZHX3 ZNF135 ZNF18 ZNF267 ZNF285 ZNF322 ZNF33A ZNF343 ZNF429 ZNF468 ZNF502 ZNF530 ZNF570 ZNF697 ZNF799 ZSCAN31
Column: 12864_2024_10971_MOESM2_ESM.xlsx-Table_S3-Table_S3_Genes_with_predicted_gain_or_loss_of_function_variants_P_1e-6

Genes (1485): A2ML1 AADACL4 AAGAB AANAT AARSD1 ABAT ABCA1 ABCA8 ABCB4 ABCG8 ABHD17C ABO ACAN ACAP1 ACKR1 ACP2 ACTR10 ACTR5 ADAM10 ADAM19 ADAM29 ADAM30 ADAMTS15 ADAMTS7 ADAMTS9 ADCY5 ADCY7 ADD2 ADGRE5 ADGRF3 ADGRG6 ADI1 ADORA1 ADRB1 AFAP1 AGFG1 AGO1 AIDA AKAP12 AKAP13 ALKAL1 ALOX15 ALOX5 ALPL AMH AMT ANAPC1 ANGPTL4 ANGPTL6 ANGPTL7 ANK1 ANKDD1A ANKFY1 ANKRD10 ANKRD17 ANKRD36 ANLN ANO1 ANO9 ANXA13 ANXA9 AP3D1 AP3S2 AP4E1 APOA1 APOB APOBEC3A APOE APOH APOLD1 AQP12A AQP3 ARAP3 ARF1 ARHGAP1 ARHGAP18 ARHGAP42 ARHGDIG ARHGEF12 ARHGEF26 ARHGEF40 ARID5B ARL14EP ARL6 ARMC2 ARMS2 ARNT2 ARRDC1 ARRDC3 ARSB ARTN ARVCF ASCC1 ASCL5 ASGR2 ASH1L ASIP ASXL2 ATG4C ATP13A4 ATP13A5 ATP1B2 ATP23 ATP2A1 ATP2B1 ATP6V0A4 ATP8B4 ATXN1 AXIN1 B3GNT2 B3GNT4 BAAT BACH2 BAG2 BAG3 BAHCC1 BARHL2 BCAS4 BCL2L11 BCL6 BCS1L BDNF BEGAIN BHLHA15 BIK BIN1 BMP1 BMP4 BNIPL BRCA2 BRMS1 BSCL2 BTBD8 BTG4 BTN3A1 C11orf21 C14orf93 C15orf40 C16orf95 C17orf67 C1GALT1 C1QTNF6 C1S C1orf52 C3 C3orf80 C4orf33 C5orf47 CABYR CACNB2 CACUL1 CADM2 CADM4 CAMK2G CAND1 CAND2 CAP1 CAPZB CARD11 CARD9 CARF CASP4 CASP7 CASP8 CASZ1 CAV2 CBFB CCDC146 CCDC170 CCDC174 CCDC30 CCDC60 CCDC71L CCDC74A CCDC90B CCDC91 CCL2 CCNA1 CCND1 CCND2 CCND3 CCNY CCR4 CCR5 CCR6 CCR8 CCS CCSER2 CD109 CD209 CD247 CD302 CD40 CD44 CD52 CD69 CD70 CD84 CDC123 CDC16 CDC27 CDC7 CDH13 CDH19 CDHR3 CDIPT CDK15 CDK2AP1 CDK5RAP2 CDKL2 CDKN1A CDKN2A CDKN2B CEACAM3 CEBPA CEBPB CEBPZOS CENPE CEP120 CEP164 CEP170 CEP350 CEP63 CEP68 CEP76 CES2 CES3 CETP CFAP36 CFAP44 CFAP77 CFDP1 CFH CFHR5 CHD1 CHD2 CHD4 CHD9 CHDH CHEK2 CHID1 CHP1 CHRNA3 CHRNA4 CHRNA5 CHRNA9 CHRNG CHST1 CHST3 CHSY3 CILP CLCN6 CLDN14 CLEC14A CLEC16A CLEC1B CLEC2D CLEC4D CLMN CLNK CLPTM1L CLU CNKSR1 CNOT7 CNOT8 CNOT9 CNPPD1 CNRIP1 CNTN4 CNTNAP3B COASY COG5 COL10A1 COL11A1 COL14A1 COL15A1 COL26A1 COL27A1 COL28A1 COL4A2 COL4A3 COL5A2 COL7A1 COLGALT2 COMMD3 COMMD3-BMI1 COPS2 CORO6 COX6C COXFA4L3 CPEB4 CPLANE2 CPLX1 CPO CPOX CPVL CR1 CRACR2A CRADD CRB2 CREB3L1 CREB3L2 CRIM1 CRIP2 CRIP3 CRLS1 CRYBG2 CSF2RB CSK CSRNP2 CSTA CTAGE1 CTBP1 CTLA4 CTSC CTU1 CUBN CWC15 CWF19L2 CXCL12 CYP1A1 CYP1B1 CYP27B1 CYP2A6 CYP3A43 CYP46A1 CYP7A1 CYP7B1 D2HGDH DAAM1 DAAM2 DBF4 DBH DBNDD1 DCLRE1B DDB2 DDR2 DDX17 DDX52 DEAF1 DEF8 DEFB127 DEMA1 DET1 DEXI DGKG DHODH DHPS DHX38 DISP2 DLC1 DLD DNAAF5 DNAH11 DNAJB14 DNAJC11 DNAJC6 DNMT3L DOCK5 DOCK7 DORIP1 DPM3 DPY19L1 DPY19L3 DRD2 DRD3 DRD5 DSP DST DTNA DVL2 EBF4 EBLN1 ECI1 ECRG4 EDARADD EDEM1 EDNRA EEF1AKMT3 EEFSEC EFCAB12 EFEMP2 EGLN2 EHBP1 EHBP1L1 EHD4 ELL ELMO1 ELOA EMSY ENDOG ENG ENPEP EOMES EPDR1 EPHA3 EQTN EREG ERI1 ERRFI1 ERV3-1 ETFRF1 ETS1 ETV7 EVI2B EVPL EXD1 EXO1 EYA4 F10 F11 F5 F7 FAAP24 FABP2 FAM107A FAM110D FAM114A1 FAM13B FAM174A FAM20A FAM227B FAM3C FAM53A FAM76B FANCE FAS FASLG FBLN7 FBN1 FBN2 FBXO30 FBXO32 FBXO36 FBXO38 FBXO46 FCER1G FCGR2A FCHSD1 FCRL3 FCSK FER FERMT2 FES FEZF2 FGA FGD6 FGF12 FGF5 FGF7 FGFR3 FGFRL1 FGG FGL2 FHL3 FHOD3 FIGN FILIP1 FKBP9 FLACC1 FLG FLNC FLRT2 FMNL2 FN1 FNDC8 FOXA2 FOXC1 FOXC2 FOXE1 FOXI3 FOXJ2 FOXL1 FOXO1 FPR1 FSTL1 FUCA1 FURIN FUT3 FZD5 GABPA GABPB2 GAL3ST2 GAS2 GAS7 GASK1A GATA3 GATA6 GATB GCNT3 GCOM1 GCSH GDAP1 GDF15 GDF5 GDF7 GET4 GFAP GFPT1 GGCX GGN GGT7 GHR GIGYF2 GJB6 GJC1 GLB1 GLMN GLRX2 GML GNAZ GNRH1 GOPC GORAB GOSR2 GPATCH8 GPR160 GPR17 GPR183 GPR21 GPR35 GPR52 GPR88 GPRC5B GPSM1 GRAMD1B GREB1 GREM1 GRK3 GRK5 GRM2 GRM4 GRN GSDMA GSDMB GSDMC GSDME GSTM1 GTF2B GTF3C5 GUCY1A1 GUCY1B1 GYS2 HAAO HACD1 HAGHL HAL HAS1 HDAC3 HDAC7 HDGFL1 HELLS HERC2 HERC5 HERPUD2 HES1 HEY2 HGH1 HHIP HHIPL1 HHIPL2 HIBADH HMBS HMGA1 HMGCR HNF1A HNF4A HORMAD1 HOXA13 HOXB13 HOXC5 HOXC6 HOXC8 HPS3 HRCT1 HS3ST3A1 HSBP1L1 HSD17B13 HSF2 HSPB9 HTRA1 HUS1B IBSP ICA1L ICE2 IDUA IER2 IFIH1 IFNG IFNK IGF2BP2 IGFBP5 IKBKB IKZF3 IL10 IL11 IL13 IL17REL IL18R1 IL1R1 IL21 IL23A IL23R IL24 IL2RA IL2RB IL33 IL33R IL4R IL6 IL6R IL6ST IL7R ILRUN IMPDH1 ING1 INPP1 INSR IP6K3 IPO11 IPO5 IREB2 IRF2BPL IRF3 IRF4 IRF5 IRF8 IRGM ISOC1 ITGAL ITGB8 ITIH1 ITIH4 ITM2C ITPK1 IZUMO4 JAG1 JAK2 JAZF1 JCAD JMJD1C JPH2 JRK JUND KAT2A KAT2B KCND3 KCNH2 KCNJ13 KCNJ5 KCNMB2 KCNN3 KCNQ1 KCNS3 KCTD9 KDR KIAA0040 KIAA0753 KIF21B KIF23 KIF2A KIFC1 KLF3 KLHDC8B KLHL18 KLHL26 KLHL3 KLK3 KMO KRT35 KRT5 KRT6A KRT6C KRTAP2-3 L1TD1 LAMA5 LAMC1 LATS1 LDLR LEMD2 LFNG LGALS3BP LGR4 LHX5 LHX6 LHX8 LIF LILRB5 LIPA LIPC LMBR1 LMO7 LMX1B LOXL1 LOXL4 LPA LPL LRATD2 LRBA LRIG2 LRP1 LRRC10 LRRC10B LRRC31 LRRC32 LRRC46 LRRC52 LRRC56 LSP1 LTBP2 LTF LYZL4 MAD1L1 MAD2L1 MADD MAF MAP1S MAP2K6 MAP3K1 MAP3K14 MAPK1IP1L MAPK6 MAPKAP1 MAPRE3 MAT1A MB21D2 MBIP MBLAC2 MC1R MC4R MCAM MCC MCF2L MCM8 MCPH1 MDFI MDK MDN1 MECOM MED1 MED27 MEGF8 MET METAP2 MFF MFGE8 MGAM2 MIA3 MICOS10 MIEF1 MIER3 MIMS1 MINAR2 MINDY2 MKX MLN MLX MMD2 MMEL1 MOCS1 MPHOSPH9 MPP3 MRAS MRC2 MRFAP1 MRPS14 MRPS27 MRPS30 MRPS6 MRTFA MS4A6A MSGN1 MSI1 MSMB MST1 MTAP MTCL1 MTFMT MTFR2 MTMR11 MTOR MTX2 MUC2 MUC5B MUC7 MUSTN1 MYBPC1 MYBPC3 MYCBP MYH10 MYH3 MYH6 MYH7 MYH7B MYO18B MYO1C MYO1D MYO7B MYOC MYT1 MYZAP NAA40 NAB1 NACA NADK NALCN NANOGNB NANS NAT16 NAV1 NCAN NCAPG NCBP1 NCK1 NCKAP5L NCOA7 NDFIP1 NDST1 NDUFV1 NDUFV2 NECAB2 NEK10 NEK4 NEMP2 NEURL1 NEURL3 NEURL4 NF2 NFE2L3 NFU1 NHEJ1 NICN1 NIM1K NIP7 NIPAL4 NKAPL NKX2-3 NKX2-5 NKX3-1 NKX6-3 NME7 NME8 NOL12 NOP58 NOS2 NOS3 NOTCH2 NPAS2 NPAS4 NPC1L1 NPNT NPR1 NPR3 NPTN NR1H3 NR3C1 NR3C2 NRAS NREP NRP2 NSUN6 NT5DC3 NT5M NTN4 NUBP2 NUDT3 NUDT7 NUP35 NUP37 OAF OASL OCA2 OLIG3 OR10G3 OR1M1 OR2A1 OR2B2 OR4C12 OR4C15 OR4C6 OR52B4 OR5K3 OR5M9 OR5T2 OR6B1 OR6C68 OR8H3 OR8J3 ORMDL3 OSR2 OTOA OTOS OTP OVOL1 OXER1 P4HA2 PABPN1L PACSIN1 PACSIN2 PAFAH1B1 PAG1 PALB2 PALLD PALMD PARK7 PAX7 PAX9 PBX3 PCCB PCDH15 PCDHGB3 PCDHGB7 PCDHGC3 PCM1 PCMTD2 PCSK5 PCSK7 PCSK9 PDCD6 PDE8B PDF PDGFB PDIA2 PDILT PDLIM5 PECAM1 PEPD PEX13 PEX39 PFDN1 PFDN4 PFKFB4 PGBD1 PGGHG PGK2 PGS1 PHACTR1 PHACTR2 PHC3 PHF1 PHF21A PHKB PHLDA1 PHOSPHO2 PHRF1 PIK3R1 PIK3R3 PIM3 PITX1 PITX2 PKD2 PKHD1L1 PKN3 PKNOX2 PLA1A PLA2G4C PLAU PLAUR PLCD1 PLCE1 PLEK PLEKHG1 PLEKHH3 PLGRKT PLIN5 PLOD2 PLPP3 PLTP PMEPA1 PNP PNPLA3 PNPT1 POFUT4 POLH POLI POLR2C POLR2E POLRMT POU3F1 PPARD PPFIA4 PPM1B PPM1D PPP1R12B PPP1R1C PPP2R2D PPP2R3C PPP4R4 PPT1 PRB4 PRDM12 PRDM16 PRDM6 PRDX6 PRELID2 PRELID3B PREX1 PREX2 PRKAG2 PRKAR2B PRKCE PRMT8 PROCR PRODH2 PROS1 PRR13 PRR5L PRRC2B PRRX1 PRRX2 PRSS23 PSCA PSD4 PSG7 PSMA3 PSMA4 PSMA5 PSMD4 PSMF1 PSMG4 PSPC1 PSRC1 PSTPIP1 PTGER4 PTGIS PTHLH PTK2 PTK7 PTPN2 PTPN22 PTPN3 PTPRC PTPRJ PTPRO PTPRU PTX4 R3HDM2 RAB18 RAB20 RAB31 RAB3A RAB3GAP2 RAB5C RABAC1 RABGAP1 RABGAP1L RAD21L1 RAPGEF3 RASGRP1 RASGRP4 RASSF6 RAVER2 RBBP5 RBM17 RBPMS RCC2 REEP1 REG3G REL REM2 RER1 REST RFC1 RFX8 RGL3 RGS14 RGS22 RGS9 RHBDD3 RHBDF2 RHBDL3 RHCG RHEBL1 RHOA RHOH RHOU RIMKLB RIPK4 RIPOR3 RLBP1 RMI1 RNASET2 RNF185 RNF186 RNF212 RNF227 RNF38 RNF43 ROPN1 RORC RPA3 RPL13A RPL31 RPL3L RPRML RPS10 RPS21 RPS23 RPS26 RPS3A RPS6KA2 RPS6KB2 RRAGD RRBP1 RRP1B RSPH3 RSPO2 RSRC1 RTKN2 RTL10 RTL6 RUNX1 RUNX1T1 RXFP3 SASH1 SCARB1 SCGB1A1 SCGB1C1 SCN10A SCN5A SCRN2 SDC1 SDCBP2 SDCCAG8 SEC61A1 SELENBP1 SEMA4D SEMA5A SEMA6C SEMA7A SENP2 SERPINA10 SERPINB3 SERPINB4 SERPIND1 SERPING1 SETD9 SF3A2 SF3A3 SFT2D3 SGO2 SH2B1 SH2B3 SH2D2A SH3BGR SHARPIN SHCBP1L SHISA4 SHISA5 SHPRH SIRPA SIRPD SIRT4 SIVA1 SIX3 SIX6 SLC10A2 SLC12A1 SLC19A2 SLC22A2 SLC22A4 SLC22A5 SLC23A1 SLC25A13 SLC25A15 SLC25A22 SLC25A27 SLC26A4 SLC27A3 SLC29A4 SLC2A12 SLC2A4 SLC2A9 SLC30A10 SLC30A8 SLC31A1 SLC35G5 SLC37A3 SLC39A13 SLC39A2 SLC44A2 SLC44A5 SLC45A2 SLC47A1 SLC4A10 SLC4A7 SLC5A3 SLC7A1 SLC9A8 SLCO1C1 SLK SMAD3 SMAD6 SMAD7 SMAP1 SMARCA4 SMARCC2 SMARCE1 SMC4 SMG6 SMIM12 SMIM29 SMYD2 SNIP1 SNRNP27 SNTA1 SNTG2 SNURF SNX10 SOCS1 SOCS2 SOCS3 SOCS4 SOWAHB SOX18 SP110 SP140 SPACA9 SPARCL1 SPATA31A3 SPATA32 SPATS2L SPDEF SPINK1 SPOCK2 SPON1 SPTBN1 SPTBN2 SRGN SRL SSBP4 ST13 ST7L ST8SIA1 STAG3 STARD10 STARD3NL STAT3 STK25 STK38L STN1 STOM STOML1 STX4 SULT1B1 SULT2A1 SUN1 SUPT4H1 SVEP1 SWAP70 SYCP1 SYCP2L SYNE1 SYNGR1 SYNPO2L SYT10 SYT13 SYT9 TADA1 TAF11 TAF5 TAGAP TANC2 TAX1BP1 TBX1 TBX5 TC2N TCF21 TCF3 TCF4 TCTA TEFM TEKT5 TENT5A TESMIN TESPA1 TEX14 TFEC TFPI TG TGFA TGFB2 TGM3 TGS1 TH THEM4 THNSL2 TICAM1 TIMD4 TIMP4 TIPARP TLE3 TLR1 TLR10 TLR3 TM2D1 TM4SF18 TM4SF4 TM6SF2 TMCO1 TMED4 TMEM106C TMEM115 TMEM116 TMEM119 TMEM129 TMEM151B TMEM170A TMEM178B TMEM18 TMEM182 TMEM192 TMEM198 TMEM25 TMEM269 TMEM273 TMEM59L TMX1 TMX4 TNFAIP3 TNFRSF13B TNFRSF14 TNFSF11 TNFSF15 TNFSF18 TNFSF8 TNIP1 TNIP2 TNIP3 TNNT3 TNP1 TNRC18 TNRC6B TOP2B TOP3A TOX3 TP53INP1 TP63 TPO TRAF3IP2 TRANK1 TRIB1 TRIB2 TRIM36 TRIM38 TRPV5 TSEN15 TSHR TSLIG2 TSLP TSPAN10 TSPAN15 TSPAN2 TST TTC28 TTC34 TTC36 TTC39B TTL TTLL10 TTLL7 TTN TUBA1C TUBA8 TUBB3 TUBG1 TUBG2 TUFM TWIST1 TXNL4B TYK2 TYR UBASH3A UBASH3B UBE2E2 UBE3C UBN1 UBTD2 UBXN11 UCKL1 UGGT1 UGT1A1 UGT1A6 UGT8 ULK2 UMOD UNC13B UNC5C UNC93A UPF3A UPP2 UQCC1 UQCC2 USP37 USP50 USP8 UTP23 UTP4 VAMP8 VAV3 VAX1 VCAM1 VDAC1 VEZT VGLL2 VGLL4 VIM VIPR2 VKORC1 VSIG2 VSTM4 VTA1 VWA5A VWC2 WASHC2C WDFY3 WDHD1 WDPCP WDR12 WDR33 WDR36 WDR41 WFS1 WIPF1 WLS WNT2B WNT4 WNT9A WT1 WTAP WWP2 XPO1 YPEL1 YWHAH ZAP70 ZBBX ZBTB10 ZC3H10 ZC3H15 ZC3H7B ZC3HC1 ZDHHC12 ZDHHC6 ZFHX3 ZFHX4 ZFPM2 ZFYVE21 ZIC1 ZKSCAN4 ZKSCAN7 ZNF280D ZNF365 ZNF366 ZNF407 ZNF442 ZNF444 ZNF461 ZNF470 ZNF492 ZNF512B ZNF593 ZNF607 ZNF638 ZNF652 ZNF658 ZNF700 ZNF75A ZNF763 ZNF8 ZNF800 ZNF827 ZNF831 ZNF836 ZNF883 ZNF98 ZPBP2 ZPR1 ZSCAN16 ZSCAN21 ZSCAN23 ZSCAN26 ZSCAN9 ZSWIM4 ZSWIM8 ZZEF1
Column: 12864_2024_10971_MOESM2_ESM.xlsx-Table_S4-Table_S4_Genes_with_overrepresented_disease_categories_of_GWAS_in_which_they_are_prioritized_as_causal

Genes (393): AAK1 ABCG5 ABCG8 ABO ACAP1 ACE ACSS2 ACTRT3 ADAMTS7 ADCY3 AHI1 AKR1C1 AMT ANKRD65 ANO9 AP3S2 APEH APOB APOBEC3A_B APOC1 APOLD1 ARHGAP42 ARL14EP ARMS2 ARNT ARRDC1 ASIP ATF5 BACH2 BCL7B BCL7C BMP1 BMP4 BMP8A C17orf67 C1orf198 C22orf31 CACNA1H CADM4 CALCB CALD1 CAMK2G CASP8 CCDC170 CCDC71L CCDC88B CCL2 CCND2 CCNE2 CCRL2 CD247 CD40 CDC42SE2 CDK2AP1 CEP43 CEP68 CEP76 CETP CFDP1 CHRNA3 CHRNA5 CHRNB1 CHST3 CKB CLCN6 CLDN14 CLP1 CLPTM1L COL27A1 COLGALT2 COX19 CPEB4 CPNE3 CPTP CRADD CRIP3 CRISPLD2 CRLF3 CSK CTLA4 CXCL12 CYP19A1 CYP1A1 DAG1 DARS1 DHDDS DHODH DLD DMPK DMWD DNAH11 DNAJB14 EBF1 EDEM2 EDNRA EEFSEC EFEMP1 ELL EMSY ENPEP ERI1 EVI2A EXD2 EXOSC6 FADS1 FADS2 FAM114A1 FAM13B FAM3C FAM86B2 FCGR2A FCHO1 FES FEZ2 FGD6 FGF5 FLNC FOXA2 FUBP1 FURIN FUT2 FUT3 GDF5 GDF7 GFPT1 GGCX GGT7 GIGYF2 GNA12 GNGT2 GPR137 GPR61 GREM1 GSDMA GSDMB GTF2I GUCY1A1 H4C13 HAS1 HDAC7 HHEX HIPK2 HMBS HMGCR HNF1A HOXC6 HSD17B13 HSPB7 HTRA1 IGF2BP2 IKBKE IKZF3 IKZF4 IL13 IL17REL IL23A IL33 IL33R IL6 IL6ST IL7R IRF1 IRF5 ITGAL ITPKA JAZF1 JOSD1 JRK JUND KCNE3 KCNJ11 KCNJ13 KCNK3 KCTD13 KDM2A KDM6B KIF21B KLF14 KLHDC8B KLK3 KMT5A KPNA2 LAMA5 LDHAL6B LGR4 LIF LIPA LKAAEAR1 LOXL4 LPCAT1 LPIN3 LRP1 LRRC37A2 LRRC43 LRRN2 LTBR MACIR MAFF MAMSTR MAP1S MAP2K6 MAPK3 MAPRE3 MDM4 MET MFHAS1 MIA3 MINDY2 MLLT10 MMEL1 MOV10 MPHOSPH9 MPP3 MRAS MRPL9 MRPS6 MSMB MST1 MTMR11 MTX1 MUC1 MYLIP MYNN MYRF N4BP2L2 NACA NANS NAV1 NCOA7 NEDD4 NEK6 NFE2L1 NICN1 NIPSNAP1 NKX2-3 NKX3-1 NLRC4 NOS3 NPC1 NPC1L1 NPEPPS NR3C1 NTN4 NUDT22 NUP62 OPRL1 OR5AK2 ORMDL3 OVOL1 P2RY13 PABPC4 PALLD PALMD PARK7 PCCB PCDHGC3 PDGFB PDS5B PGPEP1 PHACTR1 PIK3R3 PIM3 PIN1 PLA2G6 PNO1 POFUT4 POM121 POMC POU2AF3 PPIL3 PPP1R14A PPP2R2D PPP3R1 PRIM1 PRKAR2B PROCR PSMA4 PSMB7 PSRC1 PTK7 PTPN2 PUSL1 RAB5C RAD9A RASIP1 RBM17 RBM6 RCC1L RDH5 REST RGS1 RGS14 RGS19 RGS22 RMC1 RNASET2 RNF40 RPL13A RPS12 RPS26 RSPO3 RSRC1 SAR1B SCARB1 SCX SDCBP SEMA7A SF3A3 SH2D2A SIX5 SKAP1 SLC12A2 SLC22A4 SLC22A5 SLC25A13 SLC44A2 SLC5A3 SLC66A3 SMAD3 SMAD9 SMARCA4 SMG6 SOCS1 SOCS2 STAT3 STN1 STOML1 SUOX SWAP70 SYCP2L SYNPO2L SYT11 SYT13 TACC3 TCF21 TCTA TEFM TGFA THAP3 THBS3 TICAM1 TIGD7 TIMD4 TLR1 TLR10 TLR6 TMEM106B TMEM129 TMEM170A TMEM258 TMEM52 TMEM59L TNFSF11 TNFSF12 TNNT3 TP53INP1 TRIB1 TRIOBP TRMT61A TRPC4AP TSPAN10 TSPAN15 TTC34 TUFM TWIST1 TXLNB TXNL4B UBASH3A UBE2V1 UCKL1 UGT1A1 UQCC1 USP4 UTP23 VAMP8 VPS11 VSTM4 WDHD1 WDR11 WDR43 WNT4 ZBTB7B ZC3H12D ZC3HAV1 ZCCHC8 ZFP91 ZFPM1 ZNF318 ZNF512B ZNF652 ZPBP2 ZPR1 ZSCAN9
Column: 12864_2024_10971_MOESM2_ESM.xlsx-Table_S5-Table_S5_Genes_with_overrepresented_cell-type_colocalizing_QTL_with_GWAS_in_which_they_are_prioritized_as_causal

Paper: PMC11577829
